Source: Rummagene, which extracts columns of genes from supplementary tables. Genes are given as human symbols even where the study used another organism, and not in the table's order.

Genes (7): CCND1, CD44, GAPDH, GSK3B, HOXA10, LIF, TCF4
Column: sj-docx-1-cll-10.1177_09636897241259552.docx-1-Gene_Name

Paper: PMC11162126
